Source: Rummagene, which extracts columns of genes from supplementary tables. Genes are given as human symbols even where the study used another organism, and not in the table's order.

Genes (14): ECHS1 PLIN2 HMGCR PRKAA2 ACADSB GSK3A CPT2 HADH LIPA CPT1A ACAT1 APOC2 AGPAT2 PPARA
Column: scd.2015.0383.nxml-Table-Gene_symbol
Caption: a first impression of the immediate impact of fatty acid overload (Fig. 3C and **Table 1**)  Names and Functions of the Investigated GenesCPT1ACPT2ECHS1HADHLIPAACADSBACAT1PRKAA2PPARαGSK3AAGPAT2HMGCRPLIN2APOC2

Paper: PMC4971413
